Paper: PMC5985370
Gene lists read by software from the paper's tables and supplementary files (Rummagene). Names were converted to human gene symbols, whatever the organism studied; row order is not kept.

Column: main.nxml--Cytokine
Caption: of MMP-2, -8 and -9 in M. avium stimulated tissues was not significantly increased (**Table 4**)  Panel linear regression analysis showing the effect of M. avium stimulation on cytokine secretion in whole bloodIL-17ANot stimulatedStimulated with M. aviumIL-10IL-6IL-4IL-2IFNGTNF
Genes (7): IFNG, IL10, IL17A, IL2, IL4, IL6, TNF
